Paper: PMC5766059
Gene lists read by software from the paper's tables and supplementary files (Rummagene). Names were converted to human gene symbols, whatever the organism studied; row order is not kept.

Column: ol-15-01-0055.nxml--Gene
Caption: on the 2−ΔΔCq method (13). The primers used in this analysis are listed in **Table I**  Reverse transcription-quantitative polymerase chain reaction primersGAPDHELK3VE-cadherinLYVE1PROX1VEGFR1VEGFR2VEGFR3VEGFAVEGFBVEGFCVEGFD
Genes (11): CDH5, ELK3, FLT1, FLT4, GAPDH, LYVE1, PROX1, VEGFA, VEGFB, VEGFC, VEGFD
